Paper: PMC6051897
Gene lists read by software from the paper's tables and supplementary files (Rummagene). Names were converted to human gene symbols, whatever the organism studied; row order is not kept.

Column: v1.xml-Table_1-Subjects
Genes (9): C2, C3, C4A, C5, C6, C7, CD1A, CD1C, CD1D
